Gene lists read by software from the paper's tables and supplementary files (Rummagene). Names were converted to human gene symbols, whatever the organism studied; row order is not kept.

Genes (216): PYCR3, S1PR4, NDUFB10, TAF1D, KIAA0513, RPL27A, SPPL2C, CRYL1, MICAL2, STRA6, RPL13A, MUC12, JAZF1, ICMT, CEACAM4, RPS18, FXR2, IGSF9B, ADCY9, CNTROB, KBTBD11, UNC119B, FASN, SETD1B, CHD1L, PIK3CD, CMIP, TNFRSF1B, NAV2, RNF220, NDUFS1, SLC3A2, PDE4D, ZSWIM1, RPS8, LMX1B, BACC1, FSTL4, LHFPL6, HSP90AA1, ITGB3, AMPD3, SOCS3, RPL23A, DDX21, RBM38, PTPRU, TRAPPC1, ENDOD1, ATG9B, BMAL2, OLAH, POU6F2, RAB24, ADGRE3, SDK1, SNAP47, TMEM163, CEP55, SRM, VARS1, HLA-DMB, WDR25, ATOX1, SH3BP5, EBF2, SLC16A1, DCLK1, LYPD1, LY9, CD247, VOPP1, SCML4, GALNT10, MELTF, PITPNC1, SPTBN1, TNF, SHBG, RPS2, HNRNPR, RPL12, INPP5A, UBE4B, ZIC4, KIF13B, LAMA3, SLC16A3, FAM20C, OGDH, EEF2, PER2, PRRC2A, RPS15A, ITPRID1, PANK4, TMEM79, TACC3, NRP2, STX1A, VANGL1, SNX25, CES4A, TREML1, KIFC3, DGKE, GDAP1L1, ITPRIP, GRAMD4, IZUMO1, ZNF496, CAMKK1, COL1A1, PPM1H, RPS12, NAV1, FBRSL1, SORBS3, TRIT1, HMGA1, C4BPB, FRMD4B, ELN, SAMM50, ST14, GALNT17, PEX10, SYNCRIP, XDH, GREB1, HIVEP3, CSK, CPNE5, SPNS2, IQSEC1, SLC12A7, CD68, CPAMD8, BAIAP2, NPFFR1, GRK5, PRKAG2, TANGO2, NRXN3, SERPINB5, FGF1, GAPDH, RPL38, ME3, HDAC4, MEGF11, RNASEK, SSC5D, PKP3, CYP1B1, TRAF7, PLEKHJ1, PRELID1, LRRC61, SVIL, INAVA, EEF1B2, MGAT4A, UTP25, PLEC, B3GALT4, RPL7A, OAZ1, EGFR, VPS52, LRRC34, TMEM129, SLC2A1, DUSP4, RPL3, PIM3, EFHD2, RAB15, KRT3, ATF6B, BEST3, TRPV3, CAMTA1, NDRG1, IQCE, PGBD5, RACK1, CLEC16A, ZNF608, EXOC6, GZMH, LFNG, PHACTR1, ACTR3C, KCNG4, SLC45A2, MED22, SPRR1A, ECE1, PC, PGD, SH3BP2, PRDM16, ESYT2, RGS20, ACSL1, UCHL1, DSP, TSPAN10, TSPAN4, TAP2, EIF4A1, TRIM29, VPS13D, GLIS1, SCTR
Column: MOL2-10-330-s007.xlsx-Sheet1-UCSC_RefGene_Name; MOL2-10-330-s007.xlsx-unique-UCSC_RefGene_Name; MOL2-10-330-s007.xlsx-unique-all_genes_unique
Caption: Supplementary data  Click here for additional data file

Genes (12): ITPRID1, FGF1, ZIC4, ADCY9, EGFR, UNC119B, POU6F2, SNX25, ME3, SLC45A2, ZNF608, CLEC16A
Column: MOL2-10-330-s007.xlsx-unique-hypo; MOL2-10-330-s007.xlsx-unique-hypo_1
Caption: Supplementary data  Click here for additional data file

Genes (204): RPS2, EXOC6, SPPL2C, PRRC2A, EFHD2, SCTR, PTPRU, OLAH, PLEKHJ1, SLC12A7, MGAT4A, SETD1B, MUC12, VPS52, RBM38, PGD, ENDOD1, NRXN3, S1PR4, ADGRE3, PRELID1, SLC3A2, ACSL1, SDK1, DGKE, RPS15A, PPM1H, CES4A, KCNG4, ACTR3C, PANK4, IQSEC1, PDE4D, SHBG, SH3BP5, NDUFB10, SORBS3, LAMA3, DCLK1, WDR25, NDUFS1, RPS8, GALNT17, TREML1, RPS18, B3GALT4, LMX1B, BAIAP2, GRAMD4, HIVEP3, SPNS2, BMAL2, CPNE5, FRMD4B, TRAPPC1, VPS13D, C4BPB, ATG9B, SERPINB5, RGS20, OAZ1, NPFFR1, CMIP, SLC2A1, SCML4, CSK, RPL3, NDRG1, CEP55, TACC3, NRP2, ICMT, STRA6, HDAC4, ATOX1, RAB15, TRAF7, RPS12, VANGL1, ECE1, HNRNPR, ESYT2, PKP3, SNAP47, UBE4B, CAMTA1, SLC16A3, PC, PITPNC1, FSTL4, COL1A1, LFNG, ZNF496, LRRC61, KBTBD11, TSPAN10, IZUMO1, CD68, IQCE, SRM, RPL27A, GREB1, TRIM29, HMGA1, TRPV3, INPP5A, NAV1, ST14, TAF1D, ZSWIM1, CAMKK1, XDH, RNASEK, PRKAG2, SAMM50, OGDH, CEACAM4, TRIT1, EEF2, TMEM79, TNF, RNF220, ITGB3, VARS1, LYPD1, SH3BP2, MED22, INAVA, IGSF9B, PYCR3, BEST3, GALNT10, TSPAN4, MEGF11, RPL23A, JAZF1, SPTBN1, DSP, LHFPL6, FXR2, GDAP1L1, CYP1B1, HLA-DMB, FAM20C, SOCS3, TAP2, RPL12, CPAMD8, GZMH, RPL38, PER2, EIF4A1, KIAA0513, PGBD5, PLEC, SVIL, GLIS1, KIFC3, VOPP1, PIK3CD, PEX10, ELN, RAB24, ITPRIP, PHACTR1, SYNCRIP, FBRSL1, UTP25, TANGO2, EEF1B2, LRRC34, FASN, RPL13A, CD247, STX1A, CHD1L, PRDM16, SSC5D, MELTF, TMEM163, ATF6B, GRK5, SLC16A1, TMEM129, KIF13B, PIM3, CRYL1, BACC1, MICAL2, SPRR1A, LY9, KRT3, GAPDH, TNFRSF1B, AMPD3, DUSP4, HSP90AA1, EBF2, RACK1, RPL7A, UCHL1, DDX21, CNTROB, NAV2
Column: MOL2-10-330-s007.xlsx-unique-hyper; MOL2-10-330-s007.xlsx-unique-hyper_unique
Caption: Supplementary data  Click here for additional data file

Genes (710): CAMK2B, MDGA2, DPP6, FAM124B, GPA33, IGSF21, TRPV6, NME8, ZNF695, KCNV1, COL25A1, SRRM4, MYO3A, OR51V1, ACOT11, UPP1, CACNA1C, UBR4, PRSS58, SPRR4, OSR2, LRRC30, MUC2, PLPPR5, MGAT5B, NTSR1, CCDC69, TP73, GRIK5, ZBTB17, OR8U3, PPP1R17, SLC38A2, NIPSNAP1, OR6K2, NOS1, GABRA5, REM1, SOX2, AXDND1, LMX1A, KLF13, XKR4, CCT5, KXD1, ALLC, SH3BP4, NGF, SDK2, MINDY4, PRDM16, SIX2, TCERG1L, ZBTB46, SPATA13, CNOT6, AGMO, PEX14, MZF1, SLC26A3, VWCE, CHRM2, PEDS1-UBE2V1, ZNF80, SLC9A3, AGPAT4, ADAMTS12, DRD1, CALCB, S100A11, COL20A1, DISP3, TRIM8, IL21R, TTC39A, SUGCT, CCDC81, PRSS27, PIP5K1A, DPF3, KCNG1, CHD5, HOXD3, PLEKHH3, OR14A16, PREX1, FOXK1, TTC33, MELK, CCRL2, GAL3ST3, TFAP2A, NHLRC1, LCE6A, TRIML1, MROH6, GFRA1, GATA2, ARHGEF10L, PIGB, ADAMTS16, PLCH2, CCDC146, SYCP1, CREB5, PLEKHA6, USP29, LAMP5, ASXL2, LELP1, SPA17, NLRP2, HSPB2, OR2B11, NKAIN3, CADM3, RGS20, TNR, FAM78B, FBRSL1, ZP4, RBFOX3, GPR78, GRAMD1B, PRKG1, ACTL8, AMPH, BTBD3, NPAP1, ADCYAP1R1, OR9A4, SULT1C4, KIF26A, AEBP1, FTMT, PUF60, SLC41A1, UBE2V1, CEP55, RADIL, PRAME, CBFA2T3, LHX1, SIAE, ADGRA1, FOXP1, OR10V1, LRP5, H4C9, SLC12A5, CCNP, OR8B4, ANKRD33B, HSD17B2, CTNND2, CSMD3, SERPINA3, CCDC172, PRRT1, SLC6A3, GIMAP8, CRYAB, ZNF423, HMGXB3, KCND2, OR6N1, SYNE2, VIPR2, CRTC1, SLC4A1, KCNT1, DNAJC6, PAPSS2, COX7B2, ZMIZ1, FLI1, ARPP21, CDH6, TLL2, PLEKHS1, OR52E2, OR51A7, HOXA13, OPCML, MNDA, INPP5B, RPL31, ARL5C, OR2L13, COL5A1, ZNF608, MUC6, PLXNA4, MED24, PLCL2, SETBP1, SEZ6, SIM1, ATXN7L1, PRSS1, UBA7, OR2T11, CSMD2, CDC42, PSKH2, LRRN2, KCNA7, C6, MAEL, GRIA4, SPRR2E, OR6M1, KPRP, RUNX1T1, DGKB, XKR6, OR2H1, MYT1L, GATA4, SLC35F3, ADCY8, JAKMIP1, DCAF4L2, OR8U8, PARD3B, FAT3, ELOVL6, GUCA1A, HS3ST2, ANXA4, ADAMTS2, BAHCC1, SEC14L5, SEPHS2, WSCD1, TMEM79, NPR3, SPRR2B, NOTCH4, FFAR2, CHRNA7, ADAM21, MEIS1, KCND3, CSF3R, SOFU1, OR2T6, ZSCAN31, KLHL3, RIMBP2, PNLIPRP1, GIMAP1, PRDM7, IFFO2, SPATA18, OR10G7, PAPPA2, CELSR1, PRDM2, OR2AT4, NR1H4, RPN1, SNTG2, KIF2B, SLC8A3, MARK4, KEL, ZFHX4, KRTAP13-3, CDH11, OR2L2, OR4D5, COX10, CCDC178, C1orf94, TRIM42, NSG1, OVCH1, ADGRB3, VAX2, TBR1, NSUN4, BTBD17, GRIN2B, FSCN1, NUP210L, CTNNA2, KPLCE, GGA1, KRTAP10-5, CD34, STK32B, MARCHF11, GPC6, GALNT17, ZNF787, TUBA3C, CACNA1E, MOG, ADCY2, APCS, LIMK2, FCRL5, RINL, DNMT3A, CILP2, CHD9, GTSF1, ENTREP2, KCNA4, HOXB6, PGA3, CD300LB, DCTN1, AHRR, CTSG, TACC2, PRKCZ, SIRT2, RIN3, RBFOX1, XIRP2, COPS5, OR52K2, RXRG, FAM76A, ZIC4, PRIMA1, SHISA6, UMOD, FMN2, SIRPG, NCKAP1L, KIR3DL2, OR4D6, RGS11, CNTNAP5, DGKG, CRHR1, HDAC4, RNF216, CSMD1, SMG5, RAB37, POU4F1, ALK, MEST, CACNG8, ATPSCKMT, MYF5, ACAN, ZNF831, PRDM8, POM121L12, CPLX2, CD1D, C16orf78, GPX6, MMD2, ADARB2, EBF3, ASIC2, HOXD4, THBS2, OR5A1, CACNA1B, SPSB4, RNF8, PRRX1, CACNA2D3, MAGI1, ZDHHC11, CA14, PIEZO2, PRKAR1B, TSHZ2, KCNIP1, RFLNA, DMBT1, OR5B12, OR6K6, SNX29, OR5AR1, OR10Z1, IVL, PGS1, SH2D4B, MAGI2, ZNF536, FCER1A, OC90, GLDC, CDH4, SLC6A19, EPHA8, IL17F, LCE1F, KCNA6, PDYN, KCNAB2, OR6K3, BRDT, PLEKHG5, TERT, FAM135B, LCE3E, TULP1, FAM124A, DNLZ, CNNM4, EPHB6, CD1C, TTC28, RTN2, VWF, FAM170B, LILRA2, GALNT9, SCRN1, AGXT2, ANK1, SFMBT2, OR6Y1, CD163L1, EPB41L3, KNDC1, CSPP1, TBX15, CCDC85A, USP13, GABRB3, OR2G6, KIRREL3, OCA2, CEACAM21, COL22A1, DGLUCY, PROKR1, FLT4, CLSTN2, SLC12A7, ILDR2, ACTN2, DLG2, MYT1, NR2F1, OR2J2, C14orf132, ST6GAL2, ASTN1, COL23A1, BRCA1, SULF2, QTGAL, OR10T2, SERPINA4, ETV2, PXDNL, SSBP3, ADD2, BTG2, MARCHF4, PATE1, CDH8, RYR1, TMEM132D, TAS1R3, CHRM3, GPR45, CECR2, ISG15, OR10G9, C22orf15, NLRP3, FCN2, PLPP4, LCE2A, YOD1, SACK1B, LMNA, ICA1, WHR1, THAP4, FNDC1, NMUR2, CSRP1, SPRR2D, MAPK4, DAB1, CD1B, HSPG2, TNS1, OR52R1, ZNF709, KRT23, CCM2L, LHX9, C2, SYT16, ZNF735, MKX, NID2, KCNQ2, RYR2, CCNY, TRAF3IP2, FLG, COPS9, GDF2, RPP21, CABLES1, PTPRN2, EGFLAM, LCE1A, SLC26A9, LSAMP, DOCK2, COL6A1, ARHGEF2, TRAP1, TOLLIP, CHRNA4, GCSAML, MMP28, H2BC12, EYS, RTL1, KAT6A, NRXN1, TBC1D10A, FBXL7, HOOK2, CNTN2, OR10A3, CD300E, DNAJA4, SAE1, DLX5, CROCC, SPRR1A, DGKI, MCHR1, TMEM132C, PTCHD4, OR6P1, YTHDC1, ZBTB7B, CA10, LCE2C, CES5A, DEFB115, ZNF479, TAL1, FOXG1, NXPE2, COL18A1, OR11L1, ARID1A, ATCAY, LCE5A, CDH13, CDH22, CARD9, PTK7, AQP1, GSAP, FLOT2, TGM6, SLC24A3, IZUMO1R, MEFV, AFF3, TSPAN18, GRIN2A, LCE4A, EDN3, PFKFB2, TMEM132B, HS3ST4, CD84, ARHGEF1, SLC6A18, CBLN1, SPON1, SFRP1, ANO2, PRKN, ACTRT2, MPP3, OR1C1, GRIN3B, OR8B8, PAX8, MECOM, CHST8, SRGN, DEFB123, ABHD8, OR5B17, SPRR2A, TRIM58, CDC42SE1, HHLA1, GABRD, JPH3, FGF6, PGK2, OR4C3, TACC1, FHOD3, TSNARE1, RALGDS, VSTM2B, PDZRN3, IGSF11, CAMTA1, LCE1E, IRAG2, WBP1L, RNASE10, NTM, CST9L, KCNK9, FAM24B, SLFN13, AHNAK, DEPDC7, NFASC, VAV3, LCE1B, SNTG1, OR2M3, TCHHL1, FGL2, DRC5, MUCL3, TMEM39A, MYOM2, DGCR8, DXO, EPHX1, CUEDC1, ZNF572, FCRL3, TRIM26, TMTC1, TAFA5, GRM4, ZNF586, TRPC4AP, AEN, SLC8A1, KALRN, HEPACAM, ESYT2, TSPEAR, NRG3, LRRTM4, HECW1, SPRR3, NTF3, S100A7A, CYP11B1, CD1A, BST2, CRISP3, REG3G, ADGRB1, TCL1A, DAB2IP, LRP1B, NTN3, AJAP1, IKZF1, CNTN5, SIRPD, FAM181A, NRCAM, PRELP, EPHB1, AMER3, GRIN2C, AKAP13, ARHGAP30, SKAP2, DSCAM, CNGB3, DEFB118, MLLT11, CPZ, ZNF365, PDE4B, MYO10, OR10X1, HSPA12A, CD1E, PAX9, MAG, CACNA1H, PACRG, ELAVL4, IRAG1, ZSCAN18, ADCK5, CRYGD, CRP, DTNBP1, FRMD4A, LCP2, PLPPR4
Column: MOL2-10-330-s009.xlsx-Sheet1-UCSC_RefGene_Name; MOL2-10-330-s009.xlsx-Sheet2-UCSC_RefGene_Name; MOL2-10-330-s009.xlsx-Sheet2-UCSC_RefGene_Name_1
Caption: Supplementary data  Click here for additional data file

Genes (538): BTBD17, MAEL, CRISP3, DAB1, KCNA7, MYT1, ISG15, ZFHX4, GRIN2A, SLC6A3, OR2H1, DNLZ, TLL2, ADD2, TP73, RFLNA, OR8B4, OR5B17, CHRNA4, SEPHS2, CYP11B1, OR10G9, OR6N1, SPRR2A, SRRM4, ABHD8, CSMD1, NID2, IGSF21, ASIC2, AHRR, SETBP1, EPB41L3, OR51V1, AXDND1, LCE4A, TRPC4AP, DLG2, ADAMTS2, MYT1L, MYOM2, AEBP1, DEFB115, GABRD, GABRA5, OR10V1, FCRL5, OR2AT4, KCNT1, PRAME, CNNM4, SPRR1A, ELAVL4, BRCA1, ZNF735, SLC12A5, MEFV, PGS1, EDN3, ZNF479, PRDM2, PTPRN2, KPRP, LMX1A, PRKG1, CACNA1H, RBFOX3, PGA3, OR6K6, CNTN5, CNTN2, ARPP21, CA10, FGF6, MYF5, TUBA3C, PLPPR4, OR52R1, CD1D, DPP6, GRAMD1B, CHRM3, MAGI2, AGMO, TSPAN18, XKR6, FAM124A, TCERG1L, MARCHF4, NHLRC1, ADAM21, ZSCAN18, NLRP3, THBS2, HOOK2, NTSR1, GRIN3B, SERPINA4, NME8, OR6P1, NSUN4, FLI1, LSAMP, SLC6A19, KCNQ2, PIP5K1A, CREB5, TMEM132C, PFKFB2, GALNT9, SLC8A1, DGCR8, SLC4A1, APCS, FCRL3, SPRR2B, CACNG8, FCN2, ANKRD33B, COL22A1, UMOD, CACNA1B, LCP2, ANK1, WHR1, KIR3DL2, PRKAR1B, CD163L1, CBFA2T3, LCE1A, COL20A1, SPRR2D, LCE5A, C16orf78, NCKAP1L, KCNV1, TSHZ2, TSPEAR, GDF2, DEFB123, REG3G, KXD1, OR10T2, CDH11, PSKH2, UPP1, MARCHF11, ILDR2, LELP1, SPRR3, NPR3, EGFLAM, RUNX1T1, KRTAP10-5, KIF26A, RGS11, PRSS1, CSMD3, FAM78B, ACAN, ALLC, TRPV6, NRG3, MELK, KCND2, FNDC1, CCNP, LCE6A, GPC6, PDE4B, TCHHL1, RPP21, PDZRN3, OR5AR1, MAPK4, DGKI, MZF1, NTN3, DGKG, KCNA6, PAPPA2, GATA4, LRP1B, DPF3, ADCYAP1R1, EBF3, S100A11, OR1C1, KRTAP13-3, ENTREP2, SPRR2E, SH2D4B, PATE1, OR8B8, STK32B, NOS1, GPR45, KRT23, LCE2A, ADARB2, CD1A, ATPSCKMT, NOTCH4, RPL31, COPS5, GPX6, PRDM7, MUC6, PREX1, ZNF536, TRIM42, NMUR2, ZNF365, PUF60, PLCH2, OR9A4, KNDC1, PRKN, ZP4, SPON1, CACNA2D3, SIRPG, DOCK2, SERPINA3, OR2J2, ASTN1, CRP, CTNND2, VWCE, PPP1R17, OR2B11, JAKMIP1, LRRN2, CDH4, TMEM132D, HS3ST2, KCNIP1, GPR78, SULF2, GABRB3, DEPDC7, PLPPR5, COL18A1, GCSAML, NUP210L, TAFA5, PLCL2, SIRPD, VAV3, OCA2, MUC2, SLC9A3, OR2M3, SFRP1, CPZ, DNAJA4, PTCHD4, TTC33, OR8U8, DISP3, SNTG1, SLC24A3, C14orf132, IKZF1, OR2G6, CD1B, KAT6A, PLEKHS1, HSD17B2, VSTM2B, GRIN2C, LCE1B, OR11L1, OR8U3, AMPH, SOFU1, VIPR2, SPATA18, RYR1, ZNF80, FAM181A, FMN2, S100A7A, NTM, SFMBT2, CHRNA7, ZDHHC11, ACTL8, CDH6, SUGCT, SACK1B, KEL, KALRN, SLC26A3, CES5A, ZNF586, OR4C3, IVL, KCNA4, GRIK5, PIEZO2, RAB37, DSCAM, ADGRB1, SLC35F3, DGKB, NPAP1, ADGRB3, ADCK5, PLXNA4, SNTG2, COL25A1, HS3ST4, CNTNAP5, DCAF4L2, MYO3A, OR51A7, NLRP2, TRIML1, IL21R, MAG, COL5A1, AFF3, ANO2, RBFOX1, CDH22, FFAR2, RYR2, PACRG, CALCB, OR10G7, HECW1, FOXK1, COL6A1, OR2T11, HHLA1, KCNAB2, CD300LB, RPN1, OR14A16, YOD1, TCL1A, MDGA2, LCE2C, FSCN1, RADIL, CACNA1E, OR6K2, CILP2, CCDC178, FLT4, OR10A3, OR2L2, OR6M1, HEPACAM, OR6Y1, OVCH1, COPS9, CTSG, PIGB, PGK2, OR10Z1, CCT5, TOLLIP, PRIMA1, PLPP4, GALNT17, DEFB118, GFRA1, CHD5, SYCP1, COL23A1, SEC14L5, NR1H4, CPLX2, TGM6, MINDY4, OR2L13, ADCY2, ZNF572, CCDC172, ZNF423, REM1, TMEM39A, LRRC30, PRSS58, CLSTN2, CAMTA1, SLC6A18, OR10X1, RIMBP2, NGF, MARK4, FAM76A, JPH3, PDYN, ADAMTS12, IZUMO1R, SPRR4, ADAMTS16, SDK2, TRIM58, SOX2, OPCML, BRDT, TMTC1, SHISA6, CSMD2, FRMD4A, ST6GAL2, ALK, FAT3, OR2T6, PXDNL, GRM4, XIRP2, BST2, IGSF11, CACNA1C, EYS, NXPE2, GTSF1, CNGB3, DXO, KCNG1, DRC5, ZNF695, CHST8, AGPAT4, IL17F, DMBT1, CHRM2, CDH8, SAE1, ACTN2, EPHB6, KIRREL3, MGAT5B, GPA33, TAS1R3, PROKR1, TMEM132B, USP13, RNASE10, CADM3, PRDM16, FCER1A, NFASC, LAMP5, GRIN2B, FTMT, OR4D6, SEZ6, NRXN1, CEACAM21, MNDA, CTNNA2, AGXT2, ZNF787, SLC8A3, CCM2L, KCND3, ADCY8, KIF2B, SPSB4, OR52K2, COX7B2, EPHB1, PNLIPRP1, NTF3, FLG, AMER3, CD1E, LRRTM4, TNR, KPLCE, USP29, CST9L, FAM135B, OR4D5, AJAP1, POM121L12, PRSS27, OR52E2, OR5B12, GIMAP8, CNOT6, CEP55, FBXL7, LCE1F, C1orf94, FAM24B, LCE1E, WSCD1, SCRN1, RTN2, YTHDC1, FAM170B, SYT16, FHOD3, MEST, C6, NIPSNAP1, RNF8, TSNARE1, RIN3, PLEKHG5, CD84, CD1C, CD300E, ATCAY, TERT, DRD1, MOG, ADGRA1, PRELP, OR6K3, ZBTB46, CDH13, CARD9, ZNF831, OR5A1, EPHA8, LILRA2, RTL1, CAMK2B, NSG1, GIMAP1, OC90, CSPP1, MMD2, MMP28, ACTRT2, CRHR1, LCE3E, XKR4, HSPA12A, KCNK9
Column: MOL2-10-330-s009.xlsx-Sheet2-hypo; MOL2-10-330-s009.xlsx-Sheet2-hypo_1
Caption: Supplementary data  Click here for additional data file

Genes (172): GGA1, CBLN1, C22orf15, CCDC81, RXRG, CELSR1, SPA17, ZBTB17, MROH6, CSRP1, AQP1, IRAG2, SLC12A7, WBP1L, HOXD4, LMNA, HSPB2, SPATA13, CCNY, BAHCC1, ZBTB7B, FBRSL1, MED24, ARL5C, THAP4, NRCAM, GATA2, ZSCAN31, SLFN13, TRAP1, MECOM, VWF, ARHGAP30, CSF3R, INPP5B, SLC26A9, ZMIZ1, FOXG1, ASXL2, TACC2, PRDM8, GLDC, SIM1, SULT1C4, UBA7, QTGAL, SIX2, PRKCZ, MPP3, ZIC4, LRP5, CRYAB, TFAP2A, TACC1, EPHX1, HOXB6, DNMT3A, MUCL3, TAL1, GAL3ST3, TBC1D10A, TBR1, TRAF3IP2, VAX2, ZNF608, DAB2IP, UBE2V1, MLLT11, ARHGEF10L, KLF13, SLC41A1, DNAJC6, MEIS1, SRGN, CDC42, PAX8, ANXA4, HMGXB3, ICA1, TBX15, ARID1A, IFFO2, SYNE2, PAX9, SH3BP4, TMEM79, CA14, AEN, RALGDS, PARD3B, AHNAK, ACOT11, CABLES1, UBR4, CHD9, TRIM8, C2, CCDC146, SIRT2, PLEKHH3, PEX14, KLHL3, GRIA4, MCHR1, SKAP2, CCRL2, PLEKHA6, SMG5, BTG2, ARHGEF1, PRRX1, ZNF709, CDC42SE1, NR2F1, PEDS1-UBE2V1, CUEDC1, CCDC69, DTNBP1, CD34, HDAC4, H4C9, GSAP, CROCC, CCDC85A, CECR2, HSPG2, ATXN7L1, PTK7, SSBP3, POU4F1, GUCA1A, SLC38A2, TRIM26, FGL2, AKAP13, OSR2, BTBD3, ARHGEF2, HOXA13, IRAG1, COX10, ELOVL6, PRRT1, DLX5, FAM124B, H2BC12, FLOT2, MYO10, SNX29, LHX1, PAPSS2, TULP1, TTC28, LIMK2, TNS1, ETV2, CRYGD, CRTC1, ESYT2, HOXD3, NKAIN3, RNF216, RGS20, RINL, TTC39A, FOXP1, DCTN1, MAGI1, LHX9, SIAE, DGLUCY, MKX
Column: MOL2-10-330-s009.xlsx-Sheet2-hyper; MOL2-10-330-s009.xlsx-Sheet2-hyper_1
Caption: Supplementary data  Click here for additional data file

Genes (10): BCL2L10, PRKCB, PCDHB16, MEIS1, PRRX1, PCDHB15, HOXB2, IKZF1, CYP1B1, TRIM58
Column: MOL2-10-330-s002.docx-0-Gene
Caption: Supplementary data  Click here for additional data file

Genes (50): BBC3, EIF3B, CNR1, HOXC12, HOXB2, HOXB5, HOXC9, CCDC92, FBXO46, WLS, PRDM8, HOXB9, HOXC10, SLC6A12, RIC3, CTU2, GDF6, LRRN1, CD14, PDXDC1, HOXC4, ZIC4, HOXC8, MVD, ECRG4, ZDHHC11, SNX8, BAHCC1, PCDHA1, HOXB6, HOXB8, FAM107B, KCNH6, HLA-E, MAFK, LAMA5, SYTL2, TMEM184A, ARL4C, METTL2B, CDT1, LCP2, HOXC6, GNPTG, TNPO2, LMO1, ACTN1, HOXC5, FBXW9, HHAT
Column: MOL2-10-330-s002.docx-7-Gene
Caption: Supplementary data  Click here for additional data file

Genes (22): MAN2B1, ZIC1, CCDC92, HHAT, UXS1, LCP2, HOXB7, ADRM1, ACTN1, PRDM8, FAM107B, TRIP13, NTAN1, PIEZO1, WLS, GNL1, UNKL, SLC6A12, LRRN1, LMO1, KCNH6, HOXC4
Column: MOL2-10-330.nxml--Gene
Caption: this method we identified a signature of 33 CpGs associated with time to progression (**Table 2**)  DNA methylation probes included in the prognostic indexUNKLTRIP13UXS1GPR177IntergenicADRM1CCDC92FAM107BGNL1FAM38AZIC1NTAN1PRDM8MAN2B1ACTN1HOXB7LRRN1HOXC4HHATSLC6A12KCNH6LMO1LCP2

Genes (143): GNPTAB, CNBD2, LEAP2, CDH23, ZNF608, CLDN18, SYNPO, TAC4, COL11A2, DOCK2, SLC22A5, DOC2A, FLACC1, RASGRF1, PRR15L, PHKG1, IFT140, MTOR, CASZ1, HNF1B, LDAF1, SOD3, C16orf89, KCNK5, DYNLL2, CACNB1, FKBPL, WIZ, NTM, TTLL9, RGMB, ITPR3, ADGRF5, EPHB2, ADAM19, MTMR3, FHAD1, MBP, NRN1L, PRKN, ARHGEF17, CLDN23, LRRC3B, ME3, KCNQ4, CDKL1, SLC16A5, DISP1, KCNJ1, GCSAM, JARID2, ADHFE1, FAM53B, TNS3, RNASE7, ELMO2, ANKS1A, SLC6A6, CLEC16A, ZDHHC7, ANK2, FOLR1, FAM117A, ADCY9, ZNF609, SFTA2, HK3, TANGO6, WWC1, YPEL2, SLC25A25, MVP, FLNB, RAP1GAP2, CYP21A2, DCDC2B, FGF1, GATA6, SIL1, SP100, WDR88, MGRN1, PRKCE, HOXA3, SETD2, HIVEP3, LGALS4, MMRN2, EGFR, NDST1, EXT1, PPIL1, TMEM213, ELN, MYO1G, GUCA2B, NCOR2, KATNIP, TGFB2, PACRG, PDE7B, C1orf174, TBC1D24, MITF, PXMP4, ACSL3, RANBP17, ATF6B, LRRC31, DCAKD, NFIX, NHSL1, RILP, MGLL, HSD11B2, KIRREL3, IRAG1, AP2A2, UBTD2, MTSS1, GPBAR1, FOXN3, TMEM175, VPS37B, RABGAP1L, NCK2, ASCC1, FKBP11, MYO18A, ATP6V0A4, ABCC1, PIGR, PAQR7, BCAS3, ABCC3, ENC1, RAB3GAP1, CAPN2, MRPL45, CHD7, DIP2C, FKBP5, ACTN1
Column: MOL2-10-330-s006.xlsx-SAM_smoking_tumor_q1_Dm0_2_DmTC-UCSC_RefGene_Name
Caption: Supplementary data  Click here for additional data file

Genes (730): CD3D, MAP9, TTC24, ZSCAN18, DMRTC2, ICAM4, SNPH, RNLS, GZMB, HOXC9, SDSL, GBP2, HSD17B2, QPRT, BNIPL, DNALI1, ZNF454, PGAP3, KLF13, COLEC11, GAD1, ZNF354C, LTB, MTUS1, HYAL1, GAA, LRRC24, GALC, GSTO2, GALNT6, TRAF1, KLRD1, SFTPA1, PPP1R18, GAS7, MCCD1, TNS2, ZNF556, CLDN10, CPPED1, CACNA1H, ASIC3, EGF, CYB5A, CCSER2, ABLIM2, NOL3, NKX2-1, RPL7A, GIMAP2, NFKBID, HLA-DPA1, ZFP30, SFXN3, KRT23, OBSL1, LOC728392, SHISA2, GBP4, PTPRM, PPP2R2C, ZNF793, AKR7A3, RPH3AL, CNDP1, CXCR6, FAM171A1, ZFP57, OBSCN, NSUN7, RND1, BEND7, HPDL, NR0B2, B2M, VILL, RIMBP3, ST3GAL1, DDX43, ZBTB46, EREG, ARHGEF4, AIM2, L3MBTL4, KLF6, AQP3, GAL3ST1, NLRP2, LDLRAD4, GRHL2, PRAME, ACSF2, SLC46A3, ELOVL5, PLCB1, DSCAML1, SLCO4A1, LDHD, SLFN12, NFATC1, PTPN22, SACK1F, PTPRU, PDGFA, IGFALS, SETDB2, SLC14A2, ZNF501, APBA2, SHC1, APOBEC1, IL18RAP, SPRR2A, GJB7, SIT1, PEBP4, AGR3, MSRA, PRDX1, TOB1, LRFN1, FASLG, ZNF563, HMGCS2, TMEM25, C4BPA, ZDHHC7, GPX2, KLHL30, CKMT2, ZNF135, BMP7, GCNT3, DMKN, CCRL2, SLC4A11, NAIF1, SIDT1, PPP1R14D, LGALS4, TSPAN11, MX1, ZNF879, HCLS1, SLC4A3, TNFAIP8, GJC2, ZNF502, GPR132, ADD3, PRDM16, COBL, PLCB4, ZNF416, MYEF2, GSR, LOC391322, SOCS3, ADIRF, ZNF471, S100A10, PALM3, ELF5, MYOM2, ACAD8, NLRC5, CDH17, GYPC, TM4SF18, IRAK3, MIA, EHF, LMO3, TNNT1, CTNND1, LDHC, GNG7, CNTN3, CAND2, RAPGEFL1, SYCP2, ZG16B, FOLR1, DIRAS1, DOC2A, DEMA1, SGK2, PIGR, TAP1, HNF1B, IFI27, SACK1H, KIF26A, SMO, BAIAP3, SPRR3, GPR65, CARD14, ZNF415, ITK, EPDR1, NMNAT3, TIPE2, GPT2, ZNF175, GRB10, BHLHE40, RTP4, HLA-DMA, HAL, AVPI1, TWIST2, SELPLG, FAM171B, ELFN2, SPRY1, ACOX2, HSD11B2, ST6GALNAC4, DENND2D, ZNF773, CAPN13, TOR4A, PITX2, HLA-DOA, TRAF2, RAPGEF5, MYEOV, LHX2, SLC26A9, PLAAT4, ZNF831, FOXRED2, ST6GALNAC1, LPCAT4, JHY, ZNF300, SACK1E, DCP1B, SCN8A, FGF11, PARP15, MST1R, CREB5, IRF1, DGLUCY, BLID, LRFN3, ACAP1, PNMA8A, CFTR, ZNF844, GCLC, EIF4E1B, EFHD2, NLRP1, GABRB3, VIL1, ADAMTSL2, RADIL, SELENBP1, MRPS25, IL32, ZNF256, IFITM1, TTYH2, UBQLNL, RNF145, C1orf115, NXPH4, CLDN3, KCNQ1, MUC13, THEMIS, CCDC69, ZNF132, SDR42E1, VWDE, SPATC1L, IRS2, ZNF30, C3orf38, SLC13A3, SNURF, PSMB8, ZNF516, ACSL5, TRIM4, FAM20C, NAPRT, ZNF570, ARHGAP30, LYPD6, BAIAP2L2, PKP2, XKR6, CDYL2, ZDHHC14, AUTS2, EMB, HNF1A, RASSF5, DMGDH, OAS2, PRRX2, SLC16A7, TNFSF10, CNKSR1, SPRR1A, SFTA2, HOXC4, NFIA, HAS3, ZNF14, SCIMP, S100A4, BST2, LGALS9, HOXC13, LARGE1, PNLDC1, TMEM139, AKR1E2, SIK1, AP1M2, RPL35, ZYG11A, HOXC6, FAM110B, TMED6, EPHB6, LAPTM5, ZNF667, MSLN, DLX6, CCNJ, SMC1B, TIGIT, PON3, SPAG16, OSBPL5, PVRIG, B4GALNT4, COX7A1, ATP1B1, CARD11, SLC25A46, UNC5CL, ZNF518B, ZC3H18, SLC44A4, LYRM9, SLC30A3, SEMA4G, DAAM2, CACNA2D2, ODC1, MARVELD2, AQP5, SLC28A2, KLHL17, CYP3A5, PCBP3, SLC16A1, HSPB9, ARID1A, TST, SP140, CKMT1A, MOB3A, ZKSCAN7, POU2AF2, CATSPERT, ZBTB7C, CD27, GALNT14, RASSF7, CNTNAP3, TFCP2L1, SLC46A2, ADAM28, TCP11, SPRY2, CD48, GGT6, H1-1, ERAP1, RASAL3, ZNF697, CD74, EHD2, SNX18, PSTPIP1, PPP1R1B, VSIG2, ZNF658, ADAMTS17, PRSS12, PLAU, KCNN4, ADGRB1, ZNF382, KSR2, SDCBP2, HOXC8, TMEM213, PCDHB8, LRRC31, A1BG, SPMIP8, TMEM8B, MAFG, ETV7, PLA2G12B, LY6K, STAT1, SETBP1, PTPRN2, TPPP, ALDH3A2, ANXA1, S100P, PROX1, RNF212, KCNK1, ZNF134, SCAND3, C1orf116, MESP2, ALOX15B, CD38, CTSW, CIT, ZNF20, CX3CL1, EMP1, LOXL2, WIPF1, PHC2, PGAP4, ENKD1, GNA13, DRC11, KCTD15, TNFRSF18, ZNF215, STOX2, AMIGO2, ZNF558, MLKL, CARD16, GLRX, SLC40A1, FKBP10, ZIK1, SLC17A9, C16orf89, ALPK3, DIO1, CORO1C, ME3, NME2, CHRM3, SPRR2E, ITPRIP, ITGB2, NFKBIE, OPLAH, HOXB9, ELMO3, SYNE4, KCNE3, ZNF75A, KCNH8, PTPRG, MVP, FAM50B, LY75, ADGRF5, BICDL2, ZNF750, ABTB3, SNRPN, ZNF549, ZNF347, MUC16, MESP1, SLC9B2, VANGL2, PAQR6, ATP7B, CPT1B, B3GNT8, SLC39A5, ATXN1, GRAMD1B, MGMT, KRTDAP, IL31RA, FAM110C, RASD1, TMEM154, PGC, ATP11A, ZNF610, ARHGDIB, PTGER4, SPEG, ARL4D, TBC1D2, ZNF268, ZNF682, UST, LRRC34, TIAM1, SPRY4, EGLN3, HOXB13, GALNT17, ZNF264, SNTG2, TREM1, MAP3K14, RPS6KA2, RPS6KL1, WNT6, CDC42EP1, SLC16A4, HOXD1, ZNF428, PBX1, RPL36, HLA-A, ANKS4B, DCDC2, MTARC1, SIM2, MKRN3, ADHFE1, TRIB2, WASF3, KRABD5, EFNA1, TFPI2, STAT5A, ALKBH3, ZFYVE28, KRT31, EPN3, EFR3B, JAKMIP1, SERPINA3, KIAA1671, PGD, CLDN23, ARFGEF3, CENPV, FOXQ1, IGF2, DEFB1, GSTP1, ECHDC1, AHNAK, LRATD1, P2RY6, BMP2, CARMIL2, RIN3, ZNF154, CA8, METRNL, CAPN8, PDLIM4, HOXB2, CEP55, LRRK1, EPS8L3, COL6A2, MUC6, DAPP1, OLFM1, AQP1, PHETA2, MEGF6, ATP6V1B1, LCP2, LRRIQ4, CAPN5, GPR39, CALML5, PRLR, PDZK1IP1, SLC7A2, CHRNA9, B3GAT1, ACOXL, PRR15L, TCAIM, PALM, KLK11, ZSCAN31, POU4F1, FKBP1B, CDCA7L, MYO1G, SP5, PCSK6, ARHGEF10, TUSC3, MYBPHL, SLC25A38, RAB3B, RFTN1, PLEK2, GABRP, MSRB1, TRIP6, PHYHD1, CDC25B, DNAH14, BHMT2, MAPKAPK3, RHOBTB2, TMEM14A, HS3ST2, UCN, NELL1, UCHL1, ECM1, H2AJ, YPEL3, EVC2, ZNF433, TRPV6, APOBEC3C, EEF1A2, GZMA, TACC2, PLCB2, CYP4B1, ETV1, EPOR, SLC25A35, EPB41L4A, CCND2, MAPK4, SIPA1L2, NCKAP5, GABBR1, EDN1, RIMS2, NAAA, EYA2, NPNT, EDNRA, SLC35G2, PMEPA1, LPIN2, DNAJB4, NAPSA, SLC41A1, PTPRCAP, S100A6, GPR153, CTSE, SLC2A10, TAGAP, ZNF470, TAS1R1, CIDEB, GPT, STING1, CAPN9, SUSD2, PLIN5, TMEM229A, DDTL, TNFRSF10D, EDEM1, H4C5, LAX1, HLA-DQB1, STXBP1, ZBTB47, MT1E, SYT7, DRD2, C16orf54, TMTC1, NECAB2, BIN2, CBS, RPL39L, LDHB, ZNF662, SLC5A1, SP140L, ICAM1, ZNF671, S100A16, MICAL3, KLHL29, IGSF9B, FGFR3, CA9, SFTPB, HTR3E, KAZALD1, BIN1, TBC1D10C, ENO3, PRUNE2, FAM228A, ZNF71, KCNH2, GSTT1, UGT1A6, ADCY1, TMEM108, RASA3, DMRT2, KCNK5, F2, PIK3CG, SEMA5A, TSPAN4, STRA6, HLA-DMB, PYGO1, DUSP6
Column: MOL2-10-330-s010.xlsx-Sheet1-Gene
Caption: Supplementary data  Click here for additional data file

Paper: PMC5528958
